Source: Rummagene, which extracts columns of genes from supplementary tables. Genes are given as human symbols even where the study used another organism, and not in the table's order.

Genes (14): RAI1, TRIM11, ATPAF2, SREBF2, SLC25A13, FASN, CHODL, ME2, GAPDH, ACSS1, JMJD4, ASPNAT, SNAP47, SREBF1
Column: 11658_2024_Article_563.nxml-Table_1-Gene

Paper: PMC10979587
